Gene lists read by software from the paper's tables and supplementary files (Rummagene). Names were converted to human gene symbols, whatever the organism studied; row order is not kept.

Genes (2437): AAAS, AAK1, AASDH, AATF, ABCA1, ABCC1, ABCC4, ABCC5, ABCD3, ABCF1, ABHD10, ABI1, ABI2, ABL2, ABLIM1, ABLIM2, ABLIM3, ACACA, ACAD9, ACADVL, ACAP2, ACBD5, ACD, ACIN1, ACLY, ACO2, ACOT7, ACOT9, ACOX1, ACSF3, ACSL3, ACSS2, ACTA1, ACTG1, ACTN4, ACTR3, ACTR6, ACTR8, ADAM17, ADAM9, ADAR, ADCY6, ADCY9, ADD1, ADD3, ADNP, AEBP2, AFAP1L2, AFDN, AFF4, AFG2A, AFG3L2, AGFG1, AGPS, AHCTF1, AHCY, AHDC1, AHNAK, AHNAK2, AIFM1, AJM1, AJUBA, AK3, AKAP1, AKAP11, AKAP13, AKAP17A, AKAP8, AKAP8L, AKNA, AKR1A1, AKT1S1, AKT2, ALDH3A2, ALDH4A1, ALDH5A1, ALDH6A1, ALDH7A1, ALDH9A1, ALDOA, ALDOC, ALG5, ALPG, ALPI, ALS2, ALYREF, AMFR, ANAPC1, ANAPC4, ANK3, ANKHD1, ANKRD11, ANKRD17, ANKS6, ANKZF1, ANLN, ANO8, ANP32B, ANXA1, ANXA2, ANXA4, ANXA5, ANXA6, AP2B1, AP2M1, AP2S1, AP3D1, AP3M1, AP4M1, APBA3, APBB2, APC, APMAP, APOOL, ARAF, ARAP1, AREL1, ARFGEF1, ARFGEF2, ARFIP1, ARHGAP1, ARHGAP12, ARHGAP18, ARHGAP23, ARHGAP32, ARHGAP35, ARHGAP45, ARHGAP6, ARHGEF11, ARHGEF12, ARHGEF16, ARHGEF17, ARHGEF18, ARHGEF5, ARHGEF7, ARID1A, ARID4A, ARID4B, ARID5B, ARK2N, ARMCX2, ARMCX3, ARPC2, ARPC4, ARPP19, ARRB1, ARVCF, ASAP1, ASH2L, ASMTL, ASPM, ASPSCR1, ASXL2, ATAD1, ATAD2, ATAD3A, ATF2, ATF7IP, ATF7IP2, ATG13, ATG16L1, ATG2B, ATG4B, ATG9A, ATL2, ATL3, ATM, ATN1, ATP11B, ATP11C, ATP13A1, ATP13A3, ATP1A1, ATP2A2, ATP2B1, ATP5F1A, ATP5F1B, ATP5F1C, ATP5IF1, ATP5ME, ATP5MF, ATP5PB, ATP5PD, ATP5PF, ATP5PO, ATP7A, ATP7B, ATR, ATRIP, ATRX, ATXN1, ATXN2, ATXN2L, BACC1, BAD, BAG2, BAHCC1, BAIAP2, BAIAP2L1, BAIAP2L2, BANF1, BAP1, BAZ1A, BAZ1B, BAZ2A, BBX, BCAR1, BCAT2, BCKDHA, BCKDHB, BCKDK, BCL11A, BCL2L11, BCL2L12, BCL2L13, BCL7B, BCL7C, BCL9, BCLAF1, BCLAF3, BCOR, BCR, BET1, BICD2, BIN1, BLTP1, BLTP3B, BLVRA, BMI1, BMP2K, BMS1, BNIP3L, BOD1L1, BPTF, BRAF, BRAT1, BRCA1, BRD1, BRD2, BRD4, BRD7, BRD8, BRD9, BRIX1, BRMS1L, BRPF1, BRPF3, BSG, BUD13, BYSL, C12orf43, C14orf93, C19orf47, C1QBP, C1orf226, C1orf35, C2CD2, C2CD3, C2CD5, C7orf25, C9orf78, CAAP1, CABLES1, CACNB3, CACTIN, CAD, CADPS, CALM1, CALR, CALU, CAMK2D, CAMKK1, CAMKK2, CAMSAP1, CAMSAP2, CAMSAP3, CANX, CAP2, CAPNS1, CAPZA1, CAPZA2, CARHSP1, CARMIL1, CARMIL2, CASK, CASP8AP2, CAST, CASZ1, CAVIN1, CAVIN2, CBARP, CBX1, CBX3, CBX4, CBX6, CBX8, CBY1, CC2D1A, CCAR1, CCAR2, CCDC12, CCDC154, CCDC43, CCDC6, CCDC61, CCDC73, CCDC85C, CCDC86, CCDC88A, CCDC9, CCDC92, CCDC97, CCDC9B, CCM2, CCNE1, CCNK, CCNL1, CCNL2, CCNT1, CCNT2, CCNY, CCNYL1, CCT2, CCT3, CCT6A, CCT8, CCZ1, CD2AP, CD2BP2, CD44, CD59, CDC16, CDC23, CDC37, CDC40, CDC42BPB, CDC42BPG, CDC42EP1, CDC42EP4, CDC5L, CDCA2, CDCA5, CDCA7L, CDH1, CDK1, CDK10, CDK11A, CDK11B, CDK12, CDK13, CDK16, CDK18, CDK2, CDK5RAP2, CDK7, CDS2, CDYL, CEBPZ, CENPA, CENPB, CENPC, CENPL, CENPQ, CENPV, CEP112, CEP128, CEP131, CEP152, CEP164, CEP170, CEP170B, CEP250, CEP290, CEP350, CEP43, CEP55, CEP68, CEP89, CERT1, CETN2, CFDP1, CFL1, CGAS, CGN, CHAF1A, CHAF1B, CHAMP1, CHCHD3, CHD1, CHD2, CHD4, CHD7, CHD8, CHERP, CHLSN, CHMP1B, CHMP5, CHP1, CHRAC1, CHTF18, CHTOP, CIAPIN1, CIC, CIT, CIZ1, CKB, CLASP1, CLASP2, CLASRP, CLCC1, CLDN12, CLDN2, CLDN3, CLINT1, CLIP2, CLK1, CLK2, CLK3, CLMN, CLNS1A, CLTA, CLTB, CLTC, CLYBL, CMBL, CMTR1, CNKSR1, CNN3, CNNM3, CNNM4, CNOT12, CNOT2, CNOT4, CNP, CNTROB, COG1, COG5, COL14A1, COL19A1, COPA, COPB2, COPZ1, COX6C, CPD, CPNE1, CPSF1, CPSF3, CPSF4, CPSF6, CPSF7, CPT2, CRABP2, CRACD, CRACDL, CREBBP, CRIP1, CRTC2, CRY2, CRYZ, CS, CSF1, CSNK1E, CSNK2A2, CSNK2B, CSRP1, CSTF2, CSTF3, CTDSPL, CTNNA1, CTNNB1, CTNNBL1, CTNND1, CTR9, CTSZ, CTTN, CTU2, CUL4A, CUL9, CUTA, CUX1, CWC25, CXADR, CYB5R3, CYP26B1, D2HGDH, DAG1, DAGLA, DAP3, DAXX, DBI, DBN1, DCAF12, DCK, DCP1B, DCPS, DCXR, DDRGK1, DDX1, DDX17, DDX20, DDX21, DDX24, DDX39A, DDX39B, DDX3X, DDX41, DDX42, DDX46, DDX47, DDX5, DEK, DENND1A, DENND4C, DENND5B, DENND6A, DEPDC5, DGCR8, DHX29, DHX30, DHX33, DHX40, DHX8, DHX9, DIDO1, DKC1, DLD, DLG1, DLG5, DMAP1, DMXL1, DMXL2, DNAH3, DNAJB11, DNAJB6, DNAJC11, DNAJC19, DNAJC2, DNAJC3, DNAJC5, DNM1, DNM1L, DNMT1, DNTTIP2, DOCK5, DOCK6, DOCK7, DOCK9, DOT1L, DPM1, DPP3, DPYSL2, DPYSL3, DRAP1, DSG2, DSN1, DSP, DSTN, DTX3L, DUSP6, DUT, DYNC1H1, DYNC1LI1, DYRK1B, EBAG9, EBNA1BP2, ECHS1, ECI1, ECI2, EDC3, EDC4, EEA1, EEF1AKMT1, EEF1AKMT2, EEF1B2, EEF1D, EEF1G, EEF2, EEPD1, EFR3A, EFTUD2, EGFR, EGLN1, EHBP1, EHBP1L1, EHHADH, EHMT2, EI24, EIF2A, EIF2AK1, EIF2AK3, EIF2AK4, EIF2S1, EIF2S2, EIF3A, EIF3B, EIF3C, EIF3G, EIF3I, EIF3J, EIF3L, EIF4A3, EIF4B, EIF4G1, EIF4G2, EIF4G3, EIF5A, EIF5B, EIF6, ELAC2, ELAVL1, ELF1, ELL, ELOA, EMC4, EMD, EME1, EMG1, EML3, EML4, EMSY, ENAH, ENO1, ENOX2, ENTR1, EP300, EP400, EPB41, EPB41L1, EPB41L2, EPB41L5, EPC2, EPCAM, EPHA1, EPHA2, EPHB2, EPHX1, EPN1, EPN2, EPPK1, EPRS1, EPS15, EPS15L1, EPS8L2, EPS8L3, ERBB2, ERBB3, ERBIN, ERC1, ERCC5, ERCC6, ERO1B, ERP29, ERP44, ERRFI1, ESF1, ESYT1, ESYT2, ETFA, ETFB, ETV3, EXOC1, EXOC4, EXOSC10, EXOSC9, EZH2, EZR, F11R, F2RL1, FAF2, FAM110C, FAM117B, FAM171A1, FAM171B, FAM193A, FAM234A, FAM234B, FAM53B, FAM53C, FAM76B, FAM91A1, FARP1, FAS, FASN, FAT1, FBXL20, FBXO11, FBXW5, FBXW9, FCHO2, FDPS, FDX1, FDXR, FGD4, FGFR3, FGFR4, FH, FHIP1B, FHL3, FIP1L1, FKBP15, FKBP3, FLCN, FLII, FLNA, FLNB, FLNC, FMNL2, FNBP1L, FNBP4, FNDC3A, FNDC3B, FNIP1, FOSL2, FOXJ3, FOXK1, FOXK2, FOXO6, FOXP4, FRA10AC1, FRMD5, FUBP1, FUBP3, FUNDC1, FUNDC2, FUT8, FXR1, FXR2, FYRD1, G3BP1, G3BP2, GAB1, GAL, GALNT7, GAPDH, GAPVD1, GARNL3, GART, GATAD2A, GATAD2B, GBA1, GBF1, GDA, GDAP1, GFM2, GFPT1, GGCX, GHDC, GIGYF2, GINS4, GIPC1, GIT1, GIT2, GLB1, GLUD1, GLYR1, GNA11, GNAI1, GNG10, GNL1, GOLGA4, GOLGA5, GOLGB1, GOLM1, GOLM2, GON4L, GORASP2, GOT2, GPALPP1, GPATCH8, GPI, GPN1, GPRC5C, GPSM1, GRIPAP1, GRPEL1, GSDMC, GSE1, GSK3B, GSR, GSTK1, GSTM3, GTF2F1, GTF2I, GTF3C1, GTF3C2, GTF3C3, GTF3C4, GTPBP1, GTPBP4, GYS1, GZF1, H1-0, H1-10, H1-2, H1-4, H1-5, H2AC14, H2AC6, H2BC11, H2BC12L, H2BC13, H2BC14, H2BC15, H2BC18, H2BC3, H2BC5, H2BC9, H3C1, H4C1, HABP4, HACD3, HACE1, HADH, HADHA, HARS2, HAT1, HAUS6, HBB, HCFC1, HDAC1, HDAC2, HDAC4, HDAC7, HDGF, HDGFL2, HDHD3, HDLBP, HECTD1, HELZ2, HEPH, HERC2, HES1, HEXB, HEXIM2, HINT1, HIPK2, HIRA, HIVEP1, HK1, HMG20A, HMGA1, HMGB1, HMGB2, HMGCL, HMGN5, HMGXB4, HMOX2, HNF1A, HNRNPA1, HNRNPA2B1, HNRNPA3, HNRNPAB, HNRNPC, HNRNPD, HNRNPDL, HNRNPF, HNRNPH1, HNRNPH2, HNRNPH3, HNRNPK, HNRNPL, HNRNPLL, HNRNPM, HNRNPR, HNRNPU, HNRNPUL1, HNRNPUL2, HP1BP3, HPF1, HPS4, HRH1, HS1BP3, HSD17B11, HSD17B12, HSD17B4, HSF1, HSP90AA1, HSP90AB1, HSP90B1, HSPA12A, HSPA1A, HSPA4, HSPA5, HSPA8, HSPA9, HSPB1, HSPD1, HSPE1, HTATIP2, HTATSF1, HTT, HUWE1, HYCC2, HYOU1, IARS1, IARS2, IBTK, ICAM1, ICE1, ID2, IDH1, IDH2, IDH3A, IDH3B, IGF2BP2, IGF2R, IK, IL6ST, ILF2, ILF3, ILKAP, IMMT, IMPDH2, INCENP, INF2, ING5, INO80B, INPP5D, INPP5F, INTS1, INTS10, INTS12, INTS13, INTS3, INTS4, INTS5, IPO7, IQGAP1, IQSEC1, IQSEC2, IRF2BP1, IRF2BP2, IRF2BPL, IRF3, IRF6, IRS2, ISCU, ISOC2, ITGB1, ITGB4, ITPR1, ITPR3, ITPRID2, ITSN2, IWS1, JADE2, JADE3, JCAD, JMJD1C, JMY, JOSD1, JPH1, JPH2, JPT1, JUND, JUP, KANK1, KANK2, KANSL1, KANSL1L, KARS1, KAT6A, KAT6B, KDF1, KDM1A, KDM1B, KDM2A, KDM2B, KDM5A, KHDRBS1, KHSRP, KIAA0232, KIAA0319L, KIAA0930, KIAA1143, KIAA1191, KIAA1217, KIDINS220, KIF1B, KIF1C, KIF21B, KIF23, KIF26A, KIF4A, KIF5B, KLC1, KLC2, KLC3, KLC4, KLF12, KLF3, KLHDC7A, KLHL22, KMT2A, KMT2C, KMT2D, KNOP1, KPNA3, KPNB1, KRABD3, KRI1, KRR1, KRT18, KRTCAP2, KRTCAP3, KTN1, L3MBTL2, L3MBTL3, LAD1, LAMTOR1, LAP3, LARP1, LARP1B, LARP4, LARP4B, LARP7, LARS2, LAS1L, LASP1, LBR, LCOR, LDHA, LDHB, LEMD2, LENG1, LGALS1, LIG3, LIMA1, LIMCH1, LIMS1, LIN52, LIN54, LIPE, LLGL2, LMAN1, LMCD1, LMNA, LMNB1, LMNB2, LMO7, LONP1, LPIN2, LRCH1, LRCH3, LRCH4, LRP4, LRPAP1, LRPPRC, LRRC47, LRRFIP1, LRRFIP2, LRWD1, LSM11, LSM12, LSM14A, LSR, LTA4H, LUC7L2, LUZP1, LY75, LYN, LYSMD2, LYST, LZTS2, MACF1, MACO1, MACROH2A1, MAD1L1, MAGED2, MAGI1, MAGOH, MAN2C1, MANF, MAP1A, MAP1S, MAP2, MAP2K2, MAP3K11, MAP3K2, MAP3K20, MAP3K5, MAP3K7, MAP4, MAP4K2, MAP7D1, MAPK14, MAPK6, MAPK8IP3, MAPRE1, MAPRE2, MAPT, MARCKS, MARCKSL1, MARK2, MARVELD2, MAST2, MAST3, MAT2A, MAT2B, MATR3, MAVS, MBD1, MBIP, MBOAT2, MCF2, MCM2, MCM3AP, MCM6, MCMBP, MCRIP1, MCRS1, MCTP2, MDC1, MDFI, MDH2, ME2, MEAF6, MECP2, MECR, MED1, MED12, MED13, MED13L, MED16, MED17, MED18, MED19, MED24, MED6, MED8, MED9, MEPCE, METTL1, METTL14, METTL16, MEX3C, MEX3D, MFAP1, MGA, MGRN1, MIA2, MIA3, MIB2, MICAL1, MICAL3, MICALL1, MICALL2, MIDEAS, MIEF1, MIGA2, MIIP, MINK1, MIOS, MISP, MKI67, MLF1, MLF2, MLLT1, MLLT10, MLLT3, MLLT6, MOB1A, MOCS2, MORC2, MOV10, MPHOSPH10, MPHOSPH8, MPRIP, MRE11, MREG, MRPS22, MRPS7, MRPS9, MRRF, MRTO4, MSANTD3, MSI2, MSL1, MST1R, MSX2, MTA1, MTA2, MTBP, MTCL1, MTDH, MTFR1, MTFR1L, MTHFD1, MTHFS, MTHFSD, MTMR10, MTMR3, MTOR, MTPAP, MTPN, MVP, MYBBP1A, MYCBP2, MYH10, MYH14, MYH9, MYL12A, MYLK3, MYO18A, MYO1C, MYO1D, MYO5A, MYO6, MYO9B, MYOF, N4BP2L2, NAA30, NAA35, NAA50, NAB1, NAB2, NACA, NANS, NAP1L1, NAP1L2, NAP1L4, NARS2, NASP, NAV2, NBN, NCAPG, NCAPH2, NCBP1, NCBP3, NCK1, NCOA1, NCOA3, NCOA5, NCOA7, NCOR1, NCOR2, NDC1, NDRG1, NDRG2, NDRG3, NDUFA10, NDUFA8, NDUFC2, NDUFS5, NDUFV3, NEBL, NECTIN1, NECTIN2, NEDD1, NEK1, NEK9, NELFB, NELFE, NES, NF1, NF2, NFAT5, NFATC2, NFATC2IP, NFATC3, NFE2L2, NFIA, NFIC, NFIL3, NFIX, NFRKB, NFXL1, NGEF, NHERF1, NHP2, NHS, NHSL3, NIBAN2, NINL, NIPBL, NIPSNAP1, NIPSNAP3A, NKAP, NKTR, NLK, NLN, NLRP8, NME1, NME2, NMNAT1, NOAZFP, NOB1, NOC2L, NOL4L, NOL8, NOL9, NOLC1, NOM1, NOP2, NOP56, NOP58, NOS1AP, NPAT, NPHP4, NPM1, NQO1, NRDC, NSFL1C, NSL1, NSMCE2, NSMCE3, NSRP1, NSUN2, NT5C, NUCB1, NUCB2, NUCKS1, NUCLEOLIN, NUDCD1, NUDT21, NUFIP2, NUMA1, NUMB, NUP153, NUP155, NUP160, NUP188, NUP205, NUP210, NUP214, NUP35, NUP50, NUP88, NUP98, OAS3, OAT, OBI1, OCIAD1, ODAD1, OFD1, OGA, OGDH, OGFR, OLA1, OPA1, OPTN, ORC1, ORC2, OSBP, OSBPL10, OSBPL11, OSBPL3, OSBPL5, OSBPL8, OSBPL9, OTUD4, OTUD5, P4HB, PA2G4, PABIR1, PABIR2, PABPC1, PABPN1, PACSIN3, PAGR1, PAICS, PAK1, PAK1IP1, PAK2, PAK4, PAK6, PALD1, PALLD, PALM, PALM2AKAP2, PALM3, PAN3, PANK2, PAPOLA, PARD3, PARD6B, PARG, PARK7, PARN, PARVA, PATJ, PATL1, PAXBP1, PAXX, PBRM1, PBX2, PBXIP1, PCBP1, PCBP2, PCF11, PCK2, PCM1, PCNX3, PCYOX1, PCYT1A, PCYT1B, PDCD11, PDCD4, PDCD5, PDHA1, PDHB, PDIA3, PDIA4, PDIA6, PDLIM1, PDLIM2, PDLIM5, PDPK1, PDS5A, PDS5B, PDZD8, PEAK1, PEBP1, PELP1, PEX11G, PEX14, PEX2, PFDN5, PFKFB2, PFKFB3, PFKP, PFN2, PGAM1, PGK1, PGM1, PGM2, PGM2L1, PGM3, PGRMC1, PGRMC2, PHACTR2, PHACTR4, PHB2, PHC1, PHC3, PHETA1, PHF1, PHF10, PHF12, PHF14, PHF2, PHF3, PHF5A, PHF6, PHF8, PHIP, PHKA2, PHLDA2, PHLDB1, PHLDB2, PHRF1, PI4K2A, PI4KA, PI4KB, PIAS1, PIEZO1, PIK3C2A, PIKFYVE, PIMREG, PJA1, PKLR, PKM, PKN1, PKN2, PKP2, PKP3, PKP4, PLCB4, PLD1, PLEC, PLEKHA4, PLEKHA5, PLEKHA6, PLEKHA7, PLEKHG3, PLEKHG4, PLEKHG5, PLIN3, PLLP, PML, PNISR, PNKP, PNN, PNPLA2, PNPLA6, PNPT1, POC1B, PODXL, POGZ, POLA1, POLD3, POLDIP2, POLR1F, POLR2A, POLR3A, POLR3E, POLRMT, POM121C, PON2, POP1, POR, POU2F1, PPA2, PPFIA1, PPFIBP1, PPFIBP2, PPHLN1, PPIA, PPIB, PPIF, PPIG, PPIL2, PPIL4, PPIP5K1, PPL, PPM1J, PPME1, PPP1CA, PPP1CB, PPP1CC, PPP1R10, PPP1R12A, PPP1R9A, PPP1R9B, PPP2R5D, PPP4R2, PPP4R3A, PPP6R1, PPP6R2, PRAF2, PRAG1, PRCC, PRDM2, PRDX1, PRDX3, PRKAA1, PRKAB1, PRKAB2, PRKACA, PRKAR1A, PRKAR2A, PRKAR2B, PRKCA, PRKCD, PRKCE, PRKCQ, PRKCSH, PRKD1, PRKD2, PRKD3, PRKDC, PRKRA, PROSER2, PRP4K, PRPF19, PRPF31, PRPF40B, PRPF8, PRPSAP2, PRR5, PRRC2A, PRRC2B, PRRC2C, PSD3, PSEN1, PSEN2, PSIP1, PSMA3, PSMA4, PSMA5, PSMA6, PSMB10, PSMB3, PSMC2, PSMC3, PSMC4, PSMC5, PSMC6, PSMD1, PSMD2, PSMD3, PSMD7, PSME3, PTBP1, PTCD3, PTDSS2, PTGES3, PTK2, PTMA, PTMS, PTOV1, PTPN1, PTPN12, PTPN14, PTPN2, PTPN21, PTPN3, PTPRA, PTPRG, PTPRU, PTS, PTTG2, PTX3, PUM1, PUM2, PUM3, PURB, PWP2, PXN, PYGO2, R3HDM1, RAB11B, RAB11FIP1, RAB18, RAB1B, RAB2A, RAB35, RAB3B, RAB3GAP1, RAB3IL1, RAB4A, RAB5C, RAB6A, RAB8A, RABEP1, RABEP2, RABGAP1L, RABGEF1, RACGAP1, RAD18, RAD21, RAD23B, RAD50, RAD54L2, RAD9A, RAE1, RAI1, RAI14, RALBP1, RALGAPA1, RALGAPA2, RALGAPB, RALGPS2, RALY, RAMAC, RAN, RANBP1, RANBP10, RANBP2, RANBP3, RAP1GAP, RAPGEF1, RAPGEF6, RASEF, RASSF3, RAVER1, RB1, RB1CC1, RBAK, RBBP6, RBL2, RBM10, RBM12, RBM12B, RBM14, RBM15, RBM15B, RBM17, RBM23, RBM25, RBM26, RBM27, RBM33, RBM39, RBM4, RBM45, RBM47, RBM5, RBM7, RBM8A, RBMS2, RBMX, RBMXL1, RCC1, RCC2, RCN1, RCOR1, RCOR2, REEP3, REEP4, RELCH, REPS1, RER1, RERE, REST, RETREG2, REXO1, REXO2, REXO4, RFC1, RFC3, RFFL, RGPD5, RHBDD1, RHBDF1, RHBDF2, RIC1, RICTOR, RIF1, RIMS2, RIN1, RING1, RIPK3, RIPOR1, RLF, RLIM, RMDN2, RMDN3, RNASET2, RNF114, RNF123, RNF169, RNF175, RNF2, RNF20, RNF213, RNF31, RNF34, RNFT2, RNLS, RNPC3, RNPS1, RPA1, RPAP2, RPL10, RPL10A, RPL11, RPL12, RPL13A, RPL14, RPL15, RPL18, RPL18A, RPL19, RPL22L1, RPL23, RPL26, RPL27, RPL27A, RPL29, RPL3, RPL30, RPL32, RPL34, RPL35, RPL37A, RPL38, RPL4, RPL5, RPL6, RPL7, RPL9, RPLP2, RPN2, RPP30, RPP38, RPRD1A, RPRD1B, RPRD2, RPS10, RPS11, RPS12, RPS17, RPS18, RPS19, RPS20, RPS21, RPS24, RPS25, RPS27A, RPS28, RPS3, RPS3A, RPS4X, RPS6, RPS6KA1, RPS6KA3, RPS6KA4, RPS6KB2, RPS6KC1, RPS7, RPS9, RPSA, RPTOR, RPUSD2, RRAGC, RRAS2, RRBP1, RREB1, RRM2, RRP12, RRP1B, RRP8, RSF1, RSL1D1, RSRC2, RTF1, RTN1, RTN4, RTRAF, RUBCN, RUNDC1, RUNX2, S100A10, S100A4, SACK1G, SACK1H, SACM1L, SAFB, SAFB2, SAMD1, SAMHD1, SAP130, SAP30, SAP30BP, SAP30L, SARNP, SART1, SASH1, SAT1, SAT2, SATB2, SAXO6, SBNO1, SCAF1, SCAF11, SCAF4, SCAMP2, SCAMP3, SCFD1, SCLT1, SCLY, SCML2, SCN10A, SCN2A, SCP2, SCRIB, SCRN2, SCYL1, SDAD1, SDE2, SDF4, SDHA, SEC16A, SEC22B, SEC23IP, SEC24B, SEC61B, SEC62, SEMA4B, SENP1, SENP2, SENP3, SEPTIN11, SEPTIN4, SEPTIN5, SERBP1, SERPINB1, SERPINH1, SET, SETD1A, SETD2, SETDB1, SF1, SF3A1, SF3B1, SF3B2, SFN, SFPQ, SFSWAP, SFXN1, SGPP1, SGTA, SH2D3A, SH3BP1, SH3BP4, SH3BP5L, SH3GL1, SH3KBP1, SH3PXD2A, SH3PXD2B, SHB, SHC1, SHMT1, SHMT2, SHROOM2, SHROOM3, SIK3, SIL1, SIN3A, SIN3B, SIPA1, SIPA1L1, SIRT1, SIRT6, SKA3, SKI, SKIC2, SKIL, SKP1, SKP2, SLAIN2, SLC12A2, SLC12A4, SLC12A7, SLC16A1, SLC16A3, SLC1A5, SLC23A2, SLC25A1, SLC25A11, SLC25A24, SLC25A3, SLC25A4, SLC25A5, SLC25A6, SLC26A2, SLC26A6, SLC2A1, SLC35H1, SLC38A1, SLC39A10, SLC39A3, SLC3A2, SLC43A2, SLC45A4, SLC4A1AP, SLC4A2, SLC4A7, SLC4A8, SLC7A11, SLC9A1, SLCO2B1, SLF2, SLMAP, SLTM, SLU7, SLX4, SLX4IP, SMAD2, SMAD3, SMAD5, SMAP2, SMARCA2, SMARCA4, SMARCA5, SMARCAD1, SMARCC1, SMARCC2, SMARCD1, SMARCD2, SMC3, SMC4, SMC5, SMCHD1, SMCR8, SMN1, SMPD4, SNAP23, SNAPIN, SND1, SNIP1, SNRNP200, SNRNP70, SNRPA, SNRPA1, SNRPC, SNRPD2, SNRPF, SNTB1, SNTB2, SNW1, SNX15, SNX17, SNX2, SNX5, SOD2, SON, SORBS2, SORBS3, SOX9, SP100, SP110, SP3, SPAG9, SPCS2, SPECC1, SPECC1L, SPEN, SPG7, SPINDOC, SPIRE1, SPRED2, SPRY4, SPTAN1, SPTBN1, SQSTM1, SRC, SRCAP, SRCIN1, SRF, SRFBP1, SRP14, SRP72, SRP9, SRPRA, SRRM1, SRRM2, SRRT, SRSF1, SRSF10, SRSF11, SRSF2, SRSF3, SRSF4, SRSF6, SRSF7, SRSF8, SRSF9, SSB, SSH1, SSH2, SSH3, SSR3, SSRP1, SSX2IP, ST13, STAG2, STAMBPL1, STAT1, STEAP3, STIM1, STIM2, STIP1, STK10, STK11IP, STK3, STK39, STMN1, STOML2, STRBP, STRIP1, STRN3, STUB1, STX10, STX6, STXBP5, SUCO, SUDS3, SUFU, SUGP1, SUGP2, SUMO1, SUN2, SUPT16H, SUPT20H, SUPT5H, SUPT6H, SUPT7L, SVIL, SYAP1, SYF2, SYMPK, SYNCRIP, SYNJ2, SYNPO, SYNRG, SYT7, SYTL2, SYTL4, SZRD1, TACC2, TAF1, TAF12, TAF15, TAF1B, TAF2, TAF3, TAF6L, TAF7, TAF9, TALDO1, TANC1, TANC2, TASOR, TASOR2, TATDN1, TBC1D1, TBC1D10A, TBC1D10B, TBC1D15, TBC1D25, TBC1D30, TBC1D4, TBCA, TBX3, TCEA1, TCEA3, TCF20, TCF7L2, TCOF1, TCP1, TCP11L1, TECR, TELO2, TEP1, TERF2, TERF2IP, TEX10, TEX2, TFAM, TFAP4, TFE3, TFG, TFIP11, TFPT, TGFB1I1, TGIF1, THOC1, THOC2, THOC5, THOP1, THRAP3, THUMPD1, TIAL1, TIAM1, TICRR, TJAP1, TJP1, TJP2, TJP3, TK1, TKT, TLE4, TLK1, TLN1, TLR9, TMCC1, TMED10, TMED2, TMEM115, TMEM131, TMEM184B, TMEM185B, TMEM201, TMEM209, TMEM214, TMEM245, TMEM41B, TMEM43, TMEM50A, TMEM51, TMEM63B, TMEM68, TMEM87A, TMEM87B, TMEM94, TMF1, TMOD3, TMPO, TMX1, TMX2, TNFRSF10A, TNK1, TNPO1, TNRC18, TNRC6B, TNRC6C, TNS1, TNS3, TNS4, TOM1L1, TOMM22, TOMM34, TOMM70, TOP1, TOP1MT, TOP2A, TOP2B, TOPORS, TOR1AIP1, TOX2, TOX4, TP53BP1, TP53BP2, TP53I11, TPD52, TPD52L2, TPGS1, TPI1, TPPP, TPR, TPT1, TRA2A, TRA2B, TRAF2, TRAF3, TRAF4, TRAP1, TRAPPC10, TRAPPC14, TRIM11, TRIM2, TRIM24, TRIM25, TRIM28, TRIM3, TRIM33, TRIM56, TRIO, TRIP10, TRIP11, TRIP12, TRIT1, TRMT1, TRMT10C, TRMT5, TRPA1, TRPM7, TSC22D4, TSLIG2, TST, TTC14, TTC33, TTC7A, TTC7B, TTF1, TTYH3, TUBA1C, TUBB, TUBB4B, TUBGCP3, TUFM, TXLNA, TXN, TXNDC17, TXNDC5, TXNRD3, U2AF1, U2AF2, U2SURP, UACA, UBA2, UBA52, UBAP1, UBAP2L, UBE2I, UBE2J1, UBE2N, UBE3A, UBE4B, UBL7, UBN1, UBN2, UBR1, UBR4, UBR5, UBTF, UCHL3, UFD1, UGDH, UGGT1, UHRF1, UIMC1, ULK1, UNC13D, UNC45A, UNK, UQCRC1, UQCRFS1, USF2, USO1, USP10, USP14, USP15, USP20, USP24, USP28, USP42, USP45, USP5, USP54, USP6NL, USP7, USP8, UTP20, UTP23, UTP3, VAMP4, VAPA, VAPB, VCL, VCP, VCPIP1, VDAC1, VDAC2, VDAC3, VGF, VIRMA, VPS13A, VPS13B, VPS13D, VPS26B, VPS8, VRK1, WAC, WAPL, WARS1, WASHC2A, WASHC2C, WBP11, WDCP, WDR11, WDR20, WDR26, WDR33, WDR4, WDR44, WDR48, WDR59, WDR62, WDR74, WDR75, WDR77, WDR82, WFS1, WIPI2, WIZ, WNK1, WRAP53, WRNIP1, WWC1, XPC, XPO1, XPO4, XPR1, XRCC1, XRCC4, XRCC5, XRCC6, XRN2, YAP1, YARS1, YBX1, YBX3, YEATS2, YIPF2, YJU2, YJU2B, YLPM1, YRDC, YTHDC1, YWHAE, YWHAG, YWHAQ, YWHAZ, YY1, ZBED6, ZBTB17, ZBTB20, ZBTB21, ZBTB38, ZBTB4, ZBTB46, ZBTB6, ZBTB7A, ZBTB7B, ZC3H11A, ZC3H13, ZC3H14, ZC3H18, ZC3H4, ZC3HC1, ZCCHC17, ZCCHC8, ZCRB1, ZDHHC20, ZDHHC23, ZDHHC5, ZFC3H1, ZFHX3, ZFP36L1, ZFPM1, ZFR, ZFYVE19, ZKSCAN1, ZKSCAN8, ZMAT2, ZMYM2, ZMYM3, ZMYM4, ZMYND8, ZNF106, ZNF185, ZNF219, ZNF235, ZNF280C, ZNF281, ZNF316, ZNF318, ZNF33A, ZNF362, ZNF397, ZNF444, ZNF446, ZNF513, ZNF579, ZNF592, ZNF608, ZNF609, ZNF638, ZNF641, ZNF646, ZNF652, ZNF687, ZNF768, ZNF800, ZNF830, ZNRF2, ZRANB2, ZRSR2, ZSCAN21, ZSCAN29, ZSCAN5B, ZSWIM3, ZYX, ZZZ3
Column: oncotarget-07-53471-s002.xlsx-Sheet1-Gene_names
Caption: in 32 proteins were identified as exhibiting decreased acetylation. These data are listed in **Supplementary Table S1**

Paper: PMC5288200 (part 4 of 4)
